Source: Rummagene, which extracts columns of genes from supplementary tables. Genes are given as human symbols even where the study used another organism, and not in the table's order.

Genes (6): ATP5PF, F2, F3, F5, F7, F8
Column: materials-18-04500.nxml-Table_A3-Unnamed_0

Paper: PMC12525925
